Paper: PMC12165858
Gene lists read by software from the paper's tables and supplementary files (Rummagene). Names were converted to human gene symbols, whatever the organism studied; row order is not kept.

Column: 41588_2025_2184_MOESM4_ESM.xlsx-Supp_Table_12-Unnamed_1; 41588_2025_2184_MOESM4_ESM.xlsx-Supp_Table_12-Unnamed_2
Genes (110): ACIN1 AKAP10 AKNA ARL6IP4 ATP2C1 ATXN2L BIRC6 CABIN1 CAST CBFB CCNT2 CD3E CEP164 CFLAR CHPT1 CLEC2D CNOT6L COPB1 DDX5 DGUOK DNAJB12 DNPEP DPM1 EEF1AKMT2 EIF4A2 ENTPD4 EXOSC9 FBL FBXL19 FBXO44 FIBP FLNA FZR1 GABPB1 GGA1 GLG1 GPATCH4 HLA-DMA HMGN3 HNRNPD HNRNPH1 HNRNPUL1 HPS4 IL32 ISY1 KANSL2 KIF2A KMT2A KMT2C KMT2D LDB1 MADD MAP3K4 MAP4 MAP4K4 MAU2 MCM8 MRPL11 MTCH1 N4BP2L2 NDUFAF6 NEMP1 NOSIP NT5C NUP88 ODF2 P4HTM PARP9 PASK PDCD6 PGS1 PLSCR3 PNISR POMT1 PPIA PPP1CB PSMA1 PTBP3 PTRH2 QKI RAB5IF RAD51AP1 RBIS RBPJ REPS1 RNF181 RPS8 RSRP1 SCRIB SEC24D SLC38A2 SNX12 STOML2 STX16 SYNCRIP TACC1 TCOF1 TFDP1 THOC2 TLE3 TMEM170A TRAF3IP3 TRIO TSTD1 UBE2T VCPKMT XCL1 ZNF101 ZNF266 ZNF33A

Column: 41588_2025_2184_MOESM4_ESM.xlsx-Supp_Table_13-Unnamed_1; 41588_2025_2184_MOESM4_ESM.xlsx-Supp_Table_13-Unnamed_2
Genes (35): ARHGEF1 ATG16L2 BACC1 BAZ1A C11orf58 CCNL2 CCNT1 CDC25B CHD3 CPNE1 FLNA FLOT1 FOXM1 HLA-B HMGCR LSM7 OAZ1 ODF2 PQBP1 RNF181 SLC25A39 SRCAP STXBP4 SYTL3 TASOR2 TNK2 UPF3A UQCRH WDR45 XAF1 ZC3H4 ZNF106 ZNF266 ZNF346 ZNF384

Column: 41588_2025_2184_MOESM4_ESM.xlsx-Supp_Table_14-Unnamed_1
Genes (123): AAMP AARS2 ABCD4 ABI1 ANKRD26 ANP32A APPBP2 ARID4B ASXL1 ATG10 ATP13A3 ATXN2L ATXN3 BPTF BRD9 C17orf58 CABIN1 CARD8 CAST CCSER2 CD44 CDC7 CEP128 CEP192 CEP85L CERS4 CHD1L CLEC2D CNOT4 CYRIB D2HGDH DHRS4L2 DOCK11 DOK2 DYNC1I2 EEF1D EIF4A2 ELMO2 EMILIN2 EPN1 FANCL FANCM FARSA FBRSL1 FIRRM FUS GK HEATR5A HMSD HNRNPH1 IL21R IL24 INTS6L ISY1-RAB43 KDM4C KPNA5 LARP4B LIMK1 LOC128125816 LRP8 LRRFIP1 MAP4K4 MAPKBP1 MPDU1 MRPS31 MTA1 MUS81 MVB12A MYL6 NDOR1 NDUFAF6 NFAT5 NFATC1 NKTR NPM1 ODF2 OPA1 PHF2 PIGA PILRA PLA2G6 PLGRKT PMS2 POLM PPP1R2 PTMS PTPRC RECQL4 RHEB RNF8 RPL21 RPL22 RUFY3 RUNX1 SCRIB SEC24D SENP6 SETDB2 SLC11A2 SLC12A7 SLC25A36 SPRYD3 STAT6 TBC1D31 TBL1X TCF3 TCOF1 TFDP1 TFRC U2SURP UBA7 UPF3A USF2 USP20 VAV1 VAV2 VPS35L XAF1 YAF2 ZBTB48 ZDHHC6 ZNF266 ZNF778

Column: 41588_2025_2184_MOESM4_ESM.xlsx-Supp_Table_14-Unnamed_2
Genes (122): AAMP AARS2 ABCD4 ABI1 ANKRD26 ANP32A APPBP2 ARID4B ASXL1 ATG10 ATP13A3 ATXN2L ATXN3 BPTF BRD9 C17orf58 CABIN1 CARD8 CAST CCSER2 CD44 CDC7 CEP128 CEP192 CEP85L CERS4 CHD1L CLEC2D CNOT4 CYRIB D2HGDH DHRS4L2 DOCK11 DOK2 DYNC1I2 EEF1D EIF4A2 ELMO2 EMILIN2 EPN1 FANCL FANCM FARSA FBRSL1 FIRRM FUS GK HEATR5A HMSD HNRNPH1 IL21R IL24 INTS6L ISY1-RAB43 KDM4C KPNA5 LARP4B LIMK1 LRP8 LRRFIP1 MAP4K4 MAPKBP1 MPDU1 MRPS31 MTA1 MUS81 MVB12A MYL6 NDOR1 NDUFAF6 NFAT5 NFATC1 NKTR NPM1 ODF2 OPA1 PHF2 PIGA PILRA PLA2G6 PLGRKT PMS2 POLM PPP1R2 PTMS PTPRC RECQL4 RHEB RNF8 RPL21 RPL22 RUFY3 RUNX1 SCRIB SEC24D SENP6 SETDB2 SLC11A2 SLC12A7 SLC25A36 SPRYD3 STAT6 TBC1D31 TBL1X TCF3 TCOF1 TFDP1 TFRC U2SURP UBA7 UPF3A USF2 USP20 VAV1 VAV2 VPS35L XAF1 YAF2 ZBTB48 ZDHHC6 ZNF266 ZNF778

Column: 41588_2025_2184_MOESM4_ESM.xlsx-Supp_Table_15-Unnamed_1; 41588_2025_2184_MOESM4_ESM.xlsx-Supp_Table_15-Unnamed_2
Genes (99): ALKBH2 ARHGAP27 ARL16 ARMH1 ASH2L ATXN2L CALR CASP1 CCDC14 CCDC22 CCDC66 CD46 CDK11A CEP295 CLK4 CPSF6 CTC1 CTSZ DDX11 DENND4B DGKA EIF3B EIF4A2 EIF4G1 ELMOD3 EML3 ENOSF1 FANCL FBL FCF1 FMNL1 FUS FZR1 GMPPA GPAA1 GUK1 HDAC6 HLA-A HLA-B HLA-C HNRNPA3 HNRNPH1 LETMD1 LIME1 LTBP3 MADD MATR3 MMS19 MSH5 MYBBP1A NAPRT NELFCD NGLY1 NLRC5 NR2C2AP NSD1 P2RX4 P2RX7 PAN2 PLXNA3 POLR3GL POMT1 PPP1R12C PRKAR1A PRKCSH PSMB9 PSMC3 PSME2 PVRIG RACK1 RBBP7 RBM39 RPL10A RPS2 RPS4X RPS9 RSRP1 SCRIB SLC10A3 SNRPA1 SPPL2A STAT2 SUN1 SYTL1 SYTL3 TAOK2 TMEM150A TRMT1 TTC31 UBE2T UNC13D VPS45 WDR45 YDJC YJU2B ZC3H4 ZMIZ2 ZNF276 ZNF7

Column: 41588_2025_2184_MOESM4_ESM.xlsx-Supp_Table_16-Unnamed_1; 41588_2025_2184_MOESM4_ESM.xlsx-Supp_Table_16-Unnamed_2
Genes (120): ABLIM1 ACIN1 AKAP10 AP1B1 AP2M1 APLP2 ARHGEF1 ARID1B ARID4B ARMC8 ARPC2 ATP13A3 ATP5MF ATXN2L AURKB BUB3 CAMLG CCNL2 CCNT1 CCP110 CD3D CD3E CD44 CD46 CDC25B CENPE CFAP298 CLEC2D COL6A3 DDX5 DGUOK DNPEP DOK2 ECI2 EFCAB14 EIF4B ERBIN EXOSC9 FASTKD4 FLOT1 FOXP1 FYN GPBP1 HEG1 HLA-B HLA-DMB HMGCR IL32 INTS6L KANSL2 KTN1 LCK LRP8 LTAP1 METTL13 MRPL33 MRPS6 MTCH1 NCAPG NEK6 NEMP1 NFAT5 NKTR NSRP1 OPA1 OSBPL9 P2RX4 P2RX5 PABIR2 PI4KB PILRA PLEC PLSCR3 PPA2 PSMB3 PTPRC PUM2 RAB35 RAB5IF RACK1 RAPGEF1 RBIS RNF181 RPL22 SEC23A SENP6 SETDB2 SFXN4 SKA2 SLC35B1 SLC38A2 SLC9A7 SNX25 SP140 SRP9 STAT6 STING1 STK39 STK40 STRADA TASOR2 TBC1D31 TCOF1 TFDP1 TFRC TMPO TNIP1 TSTD1 TXNL4A U2SURP UPF3A UQCRH WARS1 WIPF1 WSB1 XAF1 YAF2 ZDHHC7 ZNF266 ZNF783

Column: 41588_2025_2184_MOESM4_ESM.xlsx-Supp_Table_18-Unnamed_1; 41588_2025_2184_MOESM4_ESM.xlsx-Supp_Table_18-Unnamed_2
Genes (9): ADH5 AKNA DOCK10 HNRNPD KDM6A NDUFB10 NEK9 QKI TBL1X

Column: 41588_2025_2184_MOESM4_ESM.xlsx-Supp_Table_19-Unnamed_3
Genes (168): ABCF2 ACIN1 ACOT9 ACSL4 ADISSP AEBP1 AKAP7 AP3D1 APOBEC3G ARHGEF1 ASCC1 ATXN2L BAG6 BMP1 BRD9 BRIP1 BTAF1 BUB1 CAMK1D CARD8 CCDC59 CCNL2 CD46 CD82 CDK11B CFAP36 CHM CLEC2D CLN3 CLTC CNOT4 COPB1 CPSF7 CYB561A3 DCTN2 DGKA DONSON DUS3L EHBP1L1 EIF2AK1 EIF2AK4 ELOVL1 ELP2 ERAP2 ERC1 FBXL17 FBXO31 FCER2 FHL3 FIBP FLNA FLOT1 FURIN GCFC2 GFPT1 GGNBP2 GOLGA3 GPR137 GSTZ1 GTF2H1 GTF3C1 HIKESHI HIPK1 HLA-A HLA-B HNRNPA1 HNRNPA2B1 IFTAP IKZF1 IMMT IMP4 INTS14 KIF2A LAMTOR4 LOC114841035 LTA MAGOHB MAIP1 MATK MFNG MFSD12 MLST8 MRPL3 MRPL52 MTFP1 MYBBP1A MYO9B N4BP2L2 NAA10 NAGA NCOR1 NDFIP2 NDUFA3 NKTR NOP56 NRBP1 NT5C NUP214 NUP98 NUSAP1 OPA1 ORC3 OSER1 PARK7 PARP9 PGAM5 PKIG PKN1 PLCB2 PLPP5 PLSCR3 PMF1 POLA1 PPIB PPP1CB PPP4R3A PSME2 PSTPIP1 RBM42 RECQL4 RPL10 RPL3 RPL5 RPS24 RRM2 RUVBL2 SAP130 SASH3 SAT1 SBDS SBNO1 SEC16A SH2D1A SLC25A22 SLC25A39 SMARCAD1 SRI SRSF5 STOML2 STRN4 SUGP2 SYTL3 TAF15 TATDN1 TBC1D10C TBCE TCOF1 TIA1 TLE3 TMEM62 TMEM94 TMX2 TNFRSF14 TNFRSF9 TOR1AIP1 TRMT2B UBE2D3 UPRT UQCRH USP5 VRK1 XPO7 ZC3H4 ZFAND2B ZFAND5 ZMIZ2 ZNF266 ZNF384

Column: 41588_2025_2184_MOESM4_ESM.xlsx-Supp_Table_19-Unnamed_4
Genes (167): ABCF2 ACIN1 ACOT9 ACSL4 ADISSP AEBP1 AKAP7 AP3D1 APOBEC3G ARHGEF1 ASCC1 ATXN2L BAG6 BMP1 BRD9 BRIP1 BTAF1 BUB1 CAMK1D CARD8 CCDC59 CCNL2 CD46 CD82 CDK11B CFAP36 CHM CLEC2D CLN3 CLTC CNOT4 COPB1 CPSF7 CYB561A3 DCTN2 DGKA DONSON DUS3L EHBP1L1 EIF2AK1 EIF2AK4 ELOVL1 ELP2 ERAP2 ERC1 FBXL17 FBXO31 FCER2 FHL3 FIBP FLNA FLOT1 FURIN GCFC2 GFPT1 GGNBP2 GOLGA3 GPR137 GSTZ1 GTF2H1 GTF3C1 HIKESHI HIPK1 HLA-A HLA-B HNRNPA1 HNRNPA2B1 IFTAP IKZF1 IMMT IMP4 INTS14 KIF2A LAMTOR4 LTA MAGOHB MAIP1 MATK MFNG MFSD12 MLST8 MRPL3 MRPL52 MTFP1 MYBBP1A MYO9B N4BP2L2 NAA10 NAGA NCOR1 NDFIP2 NDUFA3 NKTR NOP56 NRBP1 NT5C NUP214 NUP98 NUSAP1 OPA1 ORC3 OSER1 PARK7 PARP9 PGAM5 PKIG PKN1 PLCB2 PLPP5 PLSCR3 PMF1 POLA1 PPIB PPP1CB PPP4R3A PSME2 PSTPIP1 RBM42 RECQL4 RPL10 RPL3 RPL5 RPS24 RRM2 RUVBL2 SAP130 SASH3 SAT1 SBDS SBNO1 SEC16A SH2D1A SLC25A22 SLC25A39 SMARCAD1 SRI SRSF5 STOML2 STRN4 SUGP2 SYTL3 TAF15 TATDN1 TBC1D10C TBCE TCOF1 TIA1 TLE3 TMEM62 TMEM94 TMX2 TNFRSF14 TNFRSF9 TOR1AIP1 TRMT2B UBE2D3 UPRT UQCRH USP5 VRK1 XPO7 ZC3H4 ZFAND2B ZFAND5 ZMIZ2 ZNF266 ZNF384

Column: 41588_2025_2184_MOESM4_ESM.xlsx-Supp_Table_20-Unnamed_3; 41588_2025_2184_MOESM4_ESM.xlsx-Supp_Table_20-Unnamed_4
Genes (198): ACADVL ANK1 ANP32B AP1G2 APEH ARHGAP9 ARHGEF1 ARHGEF2 ARMH1 ARNT ATXN2L BAG6 BIRC6 BUB1 CARD8 CCDC14 CCDC82 CD109 CD46 CFAP36 CIB1 CLEC2D CLK1 CLK3 CNOT1 COPB1 COPB2 COPS3 CPNE1 CREBBP CREBZF CSNK1G2 DBNDD2 DCTN2 DDB2 DHPS DHX15 DIAPH1 DIDO1 DPH1 DVL2 E4F1 EIF2B2 EIF2D EIF3C EIF3I EIF4G2 ELP2 EMC1 ENY2 EWSR1 FAM120A FANCD2 FAS FCER2 FERMT3 FIRRM FLAD1 FLNA FLOT1 FXYD5 FYN GCLC GPAA1 GPAT4 GPR108 GPR137 GTF2F2 HLA-A HLA-B HLA-C HLA-DRA HLA-DRB1 HMGN2 HNRNPA1 HNRNPA2B1 HPS4 HSPB1 IARS1 ICAM3 IL2RG IRF1 KLRK1 KPNA5 KRR1 KYAT3 LAT LSM7 MAIP1 MAN2C1 MFSD12 MGA MICAL1 MINK1 MLST8 MPHOSPH9 MRPL11 MRPL9 MRPS34 MSN MTOR NAGA NDUFB10 NDUFS3 NFYC NME2 NNT NR1H2 NRDC NUP210 ODF2L PDCD2L PDCD6IP PHF19 PHRF1 PMS1 PNPLA8 POLD2 POLR1H PPDPF PREB PRKAA1 PRRC2B PSD4 PSMA7 PSMC3IP PTPRA PUM2 RALGDS RBAK RBIS RBM39 REEP4 RFC4 RFWD3 RING1 RNF181 RPL17-C18orf32 RPL22L1 RPL27 RPL36A RPL41 RPS3A RPS6 RRM2 RSRP1 SAT1 SATB1 SELENOO SEPTIN2 SERF2 SH3GL1 SHARPIN SHFL SLAMF7 SLC25A1 SLC25A37 SLC38A2 SLC38A5 SMG1 SMPD2 SNX14 SPG11 SRCAP SRSF9 STOML2 STXBP2 STXBP4 SYNCRIP SYNE2 TAF15 TCF3 TGDS TGS1 TLE5 TMEM209 TMX2 TNFRSF25 TOE1 TOR1AIP1 TRAPPC2L TREX2 TRIP12 TRMT1 UBAP2L UBL7 UBQLN1 UQCRC1 UQCRH UXT VPS28 WARS1 WDR83OS XAF1 ZDHHC16 ZNF384 ZNF557 ZNG1A

Column: 41588_2025_2184_MOESM4_ESM.xlsx-Supp_Table_21-Unnamed_3; 41588_2025_2184_MOESM4_ESM.xlsx-Supp_Table_21-Unnamed_4
Genes (99): ACTG1 AKNA ANKLE2 ANKRD13A ANKRD52 ARFIP1 CAD CD2 CHD4 CIZ1 CLIP1 CNOT9 COPB1 CPNE1 CYC1 DCTD DDB2 DHX15 DIP2B EML4 ETFB FAS FBRSL1 FLNA FLT3LG FURIN GPAA1 GPS1 GRIPAP1 GTF3C6 GUCD1 GZMB HDLBP HK1 HLA-A HLA-B HLA-C HLA-DRB1 HNRNPA1 HNRNPA2B1 HP1BP3 HSPH1 IL2RA LARP4B LIMK2 MAP4K1 MAP7D1 MICAL2 MPHOSPH9 MYO1G NDRG1 NOP56 ODF2 PABPC1 PGAM5 PIEZO1 PIK3CD PIP5K1C POLM PPP4R3B PSMA7 PSMB3 PSMB9 PSMD11 PSMD2 PSTPIP1 PTPN6 PTPRA RANBP2 RASAL3 RMDN1 RNASEH2B RNF213 RNF40 RPL15 RPL17-C18orf32 RPL7A RPS4X RRP9 SBF1 SEPTIN7 SHMT2 SLC38A2 SMYD5 SNRNP200 SRP68 STOML2 TMA7 TOP2B TRAPPC13 TSPAN17 UBC UROS USF2 USP5 UXT VPS36 XAB2 ZNF384

Column: 41588_2025_2184_MOESM4_ESM.xlsx-Supp_Table_22-Unnamed_3; 41588_2025_2184_MOESM4_ESM.xlsx-Supp_Table_22-Unnamed_4
Genes (458): AAAS AARSD1 ABCB7 ABCB8 ACAA1 ACAP1 ACOT8 ACOT9 ACSL4 ADGRE5 AGPAT3 AKAP9 AKNA ALDH16A1 ALKBH6 ANAPC1 ANKLE2 ANKRD52 ANLN ANXA7 AP1G2 ARFGAP1 ARHGEF1 ARPC4 ASH1L ATAD3A ATM ATP11B ATP13A2 ATXN7L2 B2M BAZ1B BBS2 BCL2L12 BIRC6 BLTP2 C18orf54 C1orf159 CAD CALM3 CALR CAPG CASC3 CASD1 CBL CC2D1B CCDC14 CCDC34 CCDC91 CCHCR1 CCNL2 CCT5 CD2AP CD46 CD81 CDK10 CDK5RAP3 CENPT CEP250 CEP63 CHAC2 CHD2 CHD8 CHUK CKAP5 CLASRP CLCN7 CMSS1 CNBP CNOT1 CNOT2 COA4 COASY COPB1 COPB2 COPS3 COX7C CPSF3 CRELD1 CSE1L CSNK1G1 CTDP1 CUL9 CYP20A1 DAP3 DDB2 DDX31 DDX42 DDX5 DDX52 DGCR8 DGKA DGKD DHPS DLG1 DMAC1 DNA2 DNAJB12 DNAJC13 DOCK8 DPP7 DPY19L3 DPY19L4 DRG2 DSCC1 DUT E4F1 EDC4 EIF2B2 EIF3L EIF4A2 EIF4G1 EIF4G2 EMG1 ENO2 ENOPH1 ERAP2 ESYT1 FAF2 FAM120A FCER2 FCF1 FDPS FIRRM FKBP11 FLNA FPGS FRYL FUS GAR1 GATAD2B GIPC1 GLA GLMP GMFB GMIP GNL1 GOLIM4 GPATCH3 GPS1 GRK6 GSTCD GTF3C6 HAX1 HCFC1 HDAC2 HEATR1 HECTD1 HELLS HLA-A HLA-B HM13 HMGN3 HNRNPH1 HNRNPH3 HNRNPK HUWE1 ICAM3 IDH3G IFRD2 IFT140 IL16 IL27RA IL32 ILKAP IMMT IMPDH1 INTS11 INTS4 INTS6L IP6K2 IRF3 IRF9 ITPR3 JADE2 JMJD7-PLA2G4B KAT2A KAT5 KDM3A KIF11 KIF18B KIF22 KIF2A KMT2A LCK LMF2 LRBA LRCH4 LRRC45 LSM7 LTA LTBP3 LTV1 MAIP1 MAN2A2 MAN2C1 MAP4K1 MAP4K4 MAPKAPK5 MAST3 MAT2A MAU2 MBD6 MCCC1 MCM2 MDM2 MECR MED12 MED17 MED21 METTL26 MIA2 MICAL1 MIGA2 MINK1 MKLN1 MLKL MLX MMAB MORC3 MOV10 MPDU1 MPPE1 MRI1 MRPL52 MRPS18C MTFR1L MYCBP2 MYL6 NADK NARF NBEAL2 NBN NCAPG NCDN NCEH1 NDRG2 NDUFB9 NFKBIA NIPBL NLE1 NOL4L NPR2 NPRL2 NRM NT5DC2 NTRK1 NUCLEOLIN NUF2 NUP210 NUP85 NUP98 NXF1 OCIAD1 OFD1 OGFOD2 ORC5 OSGEP PABPC1 PABPC4 PARP1 PARP6 PARVG PBX2 PCCB PCM1 PFDN6 PGGHG PHC3 PHF20L1 PHGDH PIDD1 PIEZO1 PIF1 PIK3CD PILRB PKMYT1 PLCG1 PLEC PLK3 PMF1 PMS1 POP4 PPAT PPIH PPM1K PPP1CC PPP1R7 PRDM10 PRDX1 PRELID3B PRKAA1 PRKDC PROSER3 PRPF3 PRPF8 PSMA3 PSMD4 PSME2 PSME4 PSMG1 PSTPIP1 PTGIR PTPN6 PTPN7 PUSL1 PYM1 QARS1 QSER1 RAB11FIP3 RABEP1 RABGAP1L RAD52 RASA1 RB1 RBM10 RCC2 RCOR3 RECQL4 REEP4 RFC4 RFNG RGS14 RINL RIPOR1 RIT1 RMND1 RNF157 RNF213 RNF216 RNF6 ROCK1 RPAP3 RPL11 RPL22L1 RPL36A RPL41 RPS6KB1 RRP1 RTRAF RUSC1 RUVBL1 RWDD4 SAT1 SATB1 SCAF4 SCAP SCCPDH SCO1 SCRIB SDR39U1 SENP7 SFI1 SFMBT2 SH2B3 SH3GLB2 SHKBP1 SHLD2 SIN3A SIPA1 SKIC2 SKIL SLC14A1 SLC15A4 SLC23A2 SLC25A24 SLC25A3 SLC26A6 SLC35B3 SLC4A7 SLC66A1 SLC7A6 SLC9A6 SLMAP SMC3 SMC4 SMG1 SNRPA SNW1 SP110 SP140 SP3 SPCS1 SPG11 SRSF5 STRIP2 SUGP2 SUN2 SUPT6H SYNE2 SYNRG TACO1 TAF1 TAF15 TAF1C TAPBP TAPT1 TAX1BP1 TBC1D10C TBC1D15 TBCD TCIRG1 TENT4A TICRR TMC8 TNFRSF14 TNFRSF4 TNPO2 TNRC6A TOE1 TOX4 TPR TRAF5 TRAPPC12 TRIM28 TRMT1 TRMT2A TRRAP TSC1 TSEN54 TUBGCP6 TYK2 UBA3 UBA7 UBR5 UCHL5 UHRF1 UNC45A UQCRB UQCRC1 UQCRH USO1 USP4 USP47 USP5 UXT VARS2 VASP VAV1 VPS13A VPS29 VPS37A WDR12 WDR13 WDR4 WDR75 WDR90 WRAP53 WWP1 XAF1 YLPM1 ZC3H14 ZFPL1 ZMIZ2 ZNF143 ZNF266 ZNF384 ZNF692
